Paper: PMC12386099
Gene lists read by software from the paper's tables and supplementary files (Rummagene). Names were converted to human gene symbols, whatever the organism studied; row order is not kept.

Column: genes-16-00890.nxml-Table_1-Gene
Genes (6): MUTYH, TP53, ATM, CHEK2, BARD1, PALB2
